Paper: PMC10590706
Source: Rummagene, which extracts columns of genes from supplementary tables. Genes are given as human symbols even where the study used another organism, and not in the table's order.

Column: molce-46-10-611-supple2.xlsx-Sheet1-marker
Genes (24): CD47, CD68, MKRN1, GP9, CD79A, PROM1, KLRD1, CD19, CLEC10A, GATA1, PF4, C5AR1, FCER1A, CTSG, CD99, IL1RAP, CLEC4C, APOC1, AZU1, CD34, GATA2, SDC1, CD14, PTPRS
